Gene lists read by software from the paper's tables and supplementary files (Rummagene). Names were converted to human gene symbols, whatever the organism studied; row order is not kept.

Genes (65): XBP1, MEN1, AKAP8L, TGFBR1, FBXO7, FSCN1, CKAP4, SUPT20H, HUWE1, MRPS22, SQSTM1, VCP, HSPH1, IKBKG, RARA, MVP, PLCB3, COIL, SAFB, ARRB2, MAGED1, A2M, GADD45G, PIK3CG, GRB2, TP63, UBE2N, COPS6, DDX19B, MAP2K6, CDK1, MOB4, RFWD3, IL7R, SUMO1, SMURF2, HDAC5, ITCH, RUVBL1, SMAD2, RRBP1, SMAD3, ARHGDIA, CHUK, XPO5, CLTC, ATXN3, TBC1D15, TCERG1, CREB1, MAPK3, UFD1, PAICS, PPP2R2B, SYVN1, BCR, ARRB1, WDR5, SMC4, DTNBP1, CDC34, TRIP13, UBE2H, CPSF6, CSNK2B
Column: 12859_2014_432_MOESM6_ESM.pdf-2-STAT2

Genes (65): DIABLO, HSF1, PSMA8, BRD7, PRKD1, GABARAP, RPA3, STX7, VCAN, RPL26L1, ATF2, YWHAE, APOA1, HDAC1, RAE1, EGR1, ODF2, PRMT5, PPP2R1B, TRAF2, CKS1B, UNG, CD99, LMNA, CDK6, TRAF6, UBE2K, PCBD1, CD46, CFLAR, SMAD2, ELF3, CEP78, RAD23B, SSR1, PIAS2, PLK4, RBM8A, TCP1, CCL27, MAGI1, USP11, RNF139, COIL, CDKN1A, VHL, APH1B, IKBKE, HLA-B, NHERF1, IKBKG, C3, MAP2K6, DCC, RACGAP1, U2AF2, POLR2D, UNC119, CEP76, ECT2, RPS27A, FAF1, MYB, CUL4B, MSN
Column: 12859_2014_432_MOESM6_ESM.pdf-2-DNMT1

Genes (65): RCN2, PSMA8, NUDC, SPTAN1, PRIM1, MSH6, UBA52, DCC, MYB, NEK2, PRKD1, HSPA2, SRC, DDX1, YWHAG, PIN1, RAD23B, NBN, RAN, DDB1, SSB, PTGES3, UIMC1, CASP1, CEP76, IRF3, RAE1, DNMT1, BUB1, GABARAPL1, EMD, TP63, CKS1B, HIP1, CEP78, RPA3, YWHAE, RPS27A, ARHGEF11, PLK4, NAE1, AKT1, PIK3CG, ITGB3BP, MYH9, PRKCD, CREB1, FBL, PRKN, MAPKAPK5, NUP107, U2AF2, MCM4, PARK7, ODF2, GFAP, KAT5, CHAF1B, HMGB1, NOTCH1, ATF2, CSE1L, CD44, PSMD8, TARDBP
Column: 12859_2014_432_MOESM6_ESM.pdf-2-GMNN

Genes (65): CD44, FAF1, ZWILCH, ECT2, TMPO, SMAD3, CFLAR, ARRB2, BRD7, BRCA2, FSCN1, COIL, POT1, MAD2L1, HDGF, PPP2R1B, FBLN1, ULK2, GSK3B, RAD51, CDK7, DDX20, CUL4B, FBL, SUGP1, BUB3, UCHL1, FRS3, MSH6, PIK3R1, ELF3, CDCA8, CDH2, SYVN1, MDM2, NUP35, SSB, NBN, HSP90AB1, CREB1, PSMA3, RFC4, RPL26L1, RB1, CENPN, MSN, MCC, GTF2H3, PARK7, AURKB, AR, HSPA8, KIF2B, STAM2, BAG2, NFKB1, UIMC1, ACTB, ABL1, MSH2, TUBA4A, DAXX, NFKBIE, SMN1, CSTF3
Column: 12859_2014_432_MOESM6_ESM.pdf-3-NUP88

Genes (65): DAZAP1, PIN1, CASP4, HLA-C, IRF3, DNAJB6, XRCC5, H2AX, MAP1B, PPP1CA, HDAC6, ILF2, IKBKB, GSK3B, UBE2I, TRIM28, SSB, CDH1, SSR1, USP7, PARP1, FRS3, DCC, MAPK8, BRCA1, NSFL1C, UCHL1, CD44, CDKN2C, CDH2, AGO4, ATN1, RAG1, CD82, ANXA1, ESR1, ETFA, AHSA1, CEP126, WIPI2, TSNAX, MEPCE, MAP3K1, RTN4, HDAC2, EPB41, TERF2, EMD, AMFR, RRP12, MAPK13, YY1AP1, DDX1, PPP2R1B, CD99, ROCK1, FXR2, CDK9, NAE1, CIAO1, TP53, MDM2, DIABLO, YWHAQ, MAP3K3
Column: 12859_2014_432_MOESM6_ESM.pdf-3-KPNA2

Genes (65): MAPK1, PLK1, USP1, RNF10, SMAD3, COPS6, CASP6, CALU, PRKCD, CSNK2A1, CCL5, VWF, CCT8, IQCB1, ARRB2, CD14, NUDC, ARRB1, ITPR1, AR, BRCA2, STAM2, MAP1LC3B, TFAP2A, SF3A2, TOP2A, PROK1, SNRPD1, CSE1L, DAXX, STAT3, MCM4, RAD51, SMARCC1, LRPAP1, GNB1, FXR2, EMD, HSPH1, AKT1, BARD1, CENPA, EDN1, CCT2, MAPK8, KLK5, PIK3R3, SH3GLB1, ERG28, FBL, STK11, SNRNP200, PARK7, NUP107, CCT5, PRPF8, ACTB, SMC3, CDH2, TUBA4A, TUBB, POT1, HLA-E, TMPO, PRKCB
Column: 12859_2014_432_MOESM6_ESM.pdf-3-MAPKAPK5

Genes (65): GTF2E2, KIF11, SNCA, SMC3, IKBKG, CNOT7, CCNB2, POLR2D, CDC37, ERG28, NFKBIA, DIABLO, FKBP4, KNL1, COIL, TFDP2, FAF1, BARD1, MEF2D, CCT8, CDCA8, NUP88, CKS2, NASP, CBX3, CCT5, MAGI1, LYN, TP53BP1, PRMT5, SNRPD3, ECT2, PPP2R1B, PSEN1, MAP1B, NUP62, NUP155, S100A11, AHR, POT1, CASP6, STAM2, CENPN, TRAF6, XIAP, CDKN1A, RDX, TCP1, RBM8A, SNRNP200, EIF4G2, SNRPF, NFKB2, SOX9, PPP5C, APLP2, USP1, BAG2, UBE2K, HDAC1, SIAH1, HSPH1, CCT2, DAXX, PRPF8
Column: 12859_2014_432_MOESM6_ESM.pdf-3-FOS

Genes (65): NDE1, MAPK8, LYAR, SP1, PPP5C, SSR1, MEPCE, RAD21, STK11, ESR2, ARRB1, NUP153, STAT3, TRRAP, CDKN1B, TFDP2, ILF2, HDAC3, PRKAB1, TUBB, CSNK2A1, MYBL2, ATM, DCC, SRRM2, CKAP5, PRKACA, CCNH, CCND1, RANBP1, CHD3, MCF2, MED26, APC, VWF, TP53BP1, NHERF1, MAP3K3, UBE2K, MAPK1, TFAP2A, RPA2, APH1B, MTA1, TRAF2, RPA1, CLASP1, CD81, FANCI, UBXN7, CUL1, UBE2D1, CDC42, GTF2F2, MAP1B, SKP1, PPP2R1A, AHR, SUPT5H, CBX3, CSE1L, CCNE1, HSPH1, DHX9, GTF2F1
Column: 12859_2014_432_MOESM6_ESM.pdf-4-USP11

Genes (65): APOA1, PRNP, PLSCR1, PTEN, MLF2, VAMP2, STAT3, DNAJB4, PRKD1, TPX2, MYH9, PPP5C, LAMA4, EPAS1, UBE2K, L1CAM, BCL2, MAD2L2, DLC1, IQCN, ATF2, LGALS1, PPM1B, MKRN1, BIRC2, ELF3, TAB2, PRMT5, SIRT1, CD46, CDKN2A, LONP1, USP44, TTR, BAG2, PAXIP1, RANBP9, RBM48, LUC7L2, ID2, TSGA10, RNF185, CTNNB1, RLN3, RNF139, FN1, CFLAR, ECT2, SNCA, PBK, CUL3, ACLY, CDC37, BCL6, MYB, TRIM37, RDX, DAXX, RELA, HIF1A, MPHOSPH9, GOPC, HERPUD1, HSF1, KPNB1
Column: 12859_2014_432_MOESM6_ESM.pdf-4-MPRIP

Genes (65): LYAR, GNA13, ATN1, PRKACA, ST13, FSCN1, MLH1, MAPT, FN1, CREM, LAMB2, VAV1, LGALS3BP, APC, PLCG1, RTN4, HUWE1, HGS, PTGES3, MCF2, SMAD4, CDC45, H2AX, COL6A1, UBE2D1, CBX3, RANBP2, PML, UBXN7, DDB1, PTPA, SET, PRIM1, HDAC5, TRRAP, AGT, PPP2R1A, CREBBP, XPO1, PCNA, VCP, PTAFR, TAF9, RDX, DERL2, ATXN1, IL7R, NFATC2, DGKE, BAG2, CXCR4, SKIC8, ADORA3, SNRPD3, BNIP3L, MAP1LC3A, SNRPF, ULK2, SSB, SP1, HERPUD1, MSH2, GTF2F2, HSPA4, NBN
Column: 12859_2014_432_MOESM6_ESM.pdf-4-ITGA3

Genes (65): KRT7, TUBA4A, NSFL1C, LPAR2, CCND1, PTAFR, SGO2, GTF2H3, CAV1, FXR2, ACLY, MAPK3, PSEN2, SPAG5, RPL26L1, FANCI, TGM2, LGALS1, DKC1, RFC4, THAP11, DDX20, CDKN3, RRP1B, ARRB2, LYAR, VRK1, UTS2, FSCN1, GSN, DNAJB6, COPS6, CDK6, SNRPD1, WNK3, STAT3, KIF2C, PBK, PML, KRT18, MBD1, ZWILCH, SH3GL3, HMGA1, VAV1, SF3A2, EPB41, SAFB, KIF18A, TRRAP, VWF, CUL4B, DGKE, TAF15, ATP2B4, LGALS3BP, RABEP1, TNF, CD82, ILF2, IKBKE, SUPT5H, RTN4, GSTP1, BRD7
Column: 12859_2014_432_MOESM6_ESM.pdf-4-DHX30

Genes (65): MAPK14, HSPA4, ORC1, PTGES3, E2F1, HNRNPD, ST13, RUVBL2, FXR2, CSNK2B, SMAD4, PIN1, SAFB, DHX30, DDX1, PSMD2, HSPA2, SPAG9, GTF2E2, CDC27, PRKD1, TBP, NPM1, CDC6, SRSF9, SH3GLB1, MEF2D, NCK1, NFATC2, EIF1B, USP1, PPP1CC, BIN1, PSMC5, PSMD4, IQCB1, LGALS3BP, DYNLL1, ATR, PPP2CA, PPP2R2B, ERCC1, PML, HNRNPA1, CDT1, ERG28, FZR1, NR3C1, CDC37, RCN2, RRP1B, EIF4E, CPSF1, HUWE1, TERF1, AKT1, PTPA, CREM, CDK9, PAK2, HNRNPU, NR5A1, FKBP4, SIKE1, RTN4
Column: 12859_2014_432_MOESM6_ESM.pdf-5-SRSF1

Genes (65): PDXK, HSPA2, PCNA, RACK1, GNA15, INSL3, UNG, BID, TRAF2, RAF1, MAGI1, DNM2, CREM, JAK3, MAPK1, COMT, RANBP3, RUNX1, MGMT, SMAD4, HDAC3, MSH2, NEDD8, ITGB5, CREBBP, SRC, EGR2, HMGB1, MAPK14, RBBP4, RAN, VAV2, CSTA, MED26, VWF, TRAF1, CUL2, CHD3, PRKCZ, CDC42, ITGA6, BRD7, PTGES3, CSNK2A1, HMGCS1, ABL1, PDGFRB, RABEP1, TNFRSF1A, SLX1A, HSP90B1, TMPO, BCAR1, BNIP3L, MEF2D, ARHGEF11, AHR, UIMC1, NEDD4, EEF1D, SFN, MAPK9, LAMC1, IRS1, TBK1
Column: 12859_2014_432_MOESM6_ESM.pdf-5-SMARCC1

Genes (65): LSM4, NUP62, CDC42, SNCA, SIKE1, BRF2, APBB1, LLGL1, PPP2R2B, HIP1, AHR, DYNLL1, CDK2, LAMC1, MYH9, ATP2B4, SPA17, RFC4, NOTCH1, WDTC1, TPD52L2, IL4R, RB1, PRNP, RABEP1, TAF10, USP2, RHOA, EPB41, SNRPA1, GTF2H3, KIF2C, PPP5C, FANCI, PBK, MAP1B, ITGB1, BUB1, NASP, TSNAX, CDC37, MAGEH1, LYN, SGO2, SH3GL3, FHL1, CTSH, HSPA2, MEF2D, PIN1, FKBP4, MTA1, F2RL1, KIF11, SUPT5H, PSMA3, RAC1, CCND1, RBX1, KLC1, NUP155, CCHCR1, CASP4, SQSTM1, RRP1B
Column: 12859_2014_432_MOESM6_ESM.pdf-5-MAP3K3

Genes (65): MCF2, PCBD1, STK11, FBXO21, NQO1, CPSF3, F2RL1, HPRT1, GTF2F2, PCNA, PPP2R1A, S100A6, PYGL, CSTB, FOSL2, PEX5, PIK3R2, CASP8AP2, SDHA, MTDH, TAF9, CKAP4, HLA-E, TTI2, ANKS1A, PIK3R3, CASP4, RB1, PRPS1L1, COMT, ERCC1, MAP3K5, CDK5, SLC4A8, MSN, RRP12, MSH2, PTPRE, HDAC5, TEX10, SMU1, DAZAP1, CXCR4, SP1, GNA15, IL7R, TOPBP1, HSP90B1, DNMT3A, RECQL4, HUWE1, DRG1, NUP35, EID1, HMGN1, RNF139, TSNAX, RECQL5, FBXO25, TPX2, WTAP, PDXK, EIF2B3, NQO2, CNTN2
Column: 12859_2014_432_MOESM6_ESM.pdf-5-SMAD2

Genes (64): SLX4, HNRNPM, ANAPC2, HNRNPC, MAGI1, BIRC5, BAZ1B, TXNRD1, RHOA, VAV2, MAP3K1, TKT, PPP1CA, UBE2E1, EIF5, COPS6, DEPDC7, INCENP, TAB2, CDC34, ATXN1, MAP3K14, NFKB2, PSMD11, SLBP, PSMA1, TOPBP1, SF3B3, CDC16, RAC1, USP7, BTRC, MLH1, RNF10, MAPK13, PSMD12, PRKDC, RBL2, CHEK1, PIK3R2, SNRNP70, DDB1, USP2, IL7R, KPNA1, PSMC6, PSMD7, TAF9, YWHAB, CD4, RECQL5, VCP, LRPAP1, HERPUD1, SKP2, RNF139, MAPKAPK5, NDEL1, CD82, RBX1, TUBA1A, NUP210, PSME1, DTNBP1
Column: 12859_2014_432_MOESM6_ESM.pdf-6-CPSF6

Genes (65): TCP1, GRIN2B, CETN3, PKN1, MRPS31, ITPR2, TP53BP2, MYD88, LPAR2, SMARCD3, FHL5, SARNP, RNF32, PRRC2A, SPTAN1, BABAM1, PLD2, MAST1, AIFM1, H2AC11, KLK13, ITPR3, HSPE1, ADD1, ATF4, NR3C1, SERPINA5, ANXA2, RYK, YWHAB, IFT57, YWHAG, HDAC7, ADAM9, MAPKAPK2, FBXO25, PPIB, DLG1, GANAB, C9orf78, CAPZA1, BARD1, MDM4, PPP2CA, HSD17B3, UCHL5, HTRA2, DNMT1, PAFAH1B3, NUDT1, NR5A1, BRF2, NCK1, BAZ1B, CDC73, NFATC3, SERPINB9, GSR, RPL10L, SMC3, DNM1, SOD1, PCID2, DGCR8, RAP1A
Column: 12859_2014_432_MOESM6_ESM.pdf-6-JUND

Genes (65): PRKCQ, CD4, MAP3K14, GTF2E2, UBE2S, SMN1, EIF2B3, PLA2G4A, HMGB1, BCAT1, CDK16, YWHAB, CCNE1, USO1, LGALS1, PPM1G, ILF2, PRKAR1A, BIN1, CSTB, POMC, RAD21, TKT, KAT5, AP2B1, CRK, HDGF, MLF2, PRKAB1, GSTP1, PPP2CA, CPSF6, MAPK13, LYL1, SREBF2, RANBP1, TGM2, QKI, MSH6, NFKBIE, VAV2, PRKCG, CAV1, DCTN1, SPAG9, HTT, HMGCR, DDX20, NSFL1C, TPD52L1, FOS, SRRM2, MME, SPAG5, RAF1, CDKN1B, CKAP4, CLGN, COMT, CDKN2C, TRIP13, CUL1, GET4, TXNRD1, CPSF3
Column: 12859_2014_432_MOESM6_ESM.pdf-6-EIF5

Genes (65): RNF10, PROK1, RRBP1, NPW, PLCH1, MRPS22, CSTF3, GRK4, ST13, OIP5, MYG1, IQCN, DUSP15, CSTA, ELAVL2, SOD1, RTRAF, MAGEH1, PLBD2, TFAP2C, CDK16, VPS13A, MSTO1, COL1A2, MDH1, SARNP, RANBP1, BAZ1B, EDNRB, MAPK8IP1, CAPZA1, RPL10L, PSMA3, SIKE1, EDNRA, CDC45, BRF2, TSLIG3A, CCNA1, APLP1, SHC1, ARRB1, CHD1L, YY1AP1, GRK2, KIF15, H2AC11, DDX4, ATP2B1, AGT, ITGA3, HGS, NUDT1, TNC, UBE2T, ITGB5, VHL, POGZ, HJURP, MAP2K6, SUGP1, APH1B, SNRPA1, LRR1, ALCAM
Column: 12859_2014_432_MOESM6_ESM.pdf-6-AHSA1

Genes (65): TUBB4B, PSMD13, NASP, GABARAPL2, HMGCR, EPB41, CCNB2, NCOR2, POLA2, HTT, UCHL5, HMGA1, PSMB1, CRK, VAV1, ANAPC7, LGALS1, PTBP1, HNRNPR, CEP126, KAT5, PSMA6, PSMA7, HMGCS1, HPRT1, XPO5, BRF2, IL4R, SPARC, TNFRSF1A, PSMC4, PSMB6, SOD1, PSMD3, DCTN1, PSMF1, DNMT3A, FHL1, RIPK3, GSTP1, ANAPC11, ITGA3, SAP130, NFKBIA, UBE2U, CD46, POLE, RDX, UBE2C, HNRNPA2B1, DGKE, SNCA, RBM5, SKIC8, PTK2, FANCA, TNFRSF1B, CDKN2C, PSMD1, ARHGAP19, PSMC2, ORC2, AGT, GNA13, ANK2
Column: 12859_2014_432_MOESM6_ESM.pdf-7-NEDD8

Genes (65): RPL26L1, BTK, APBB1, FES, CUL4B, ILK, RAD21, RECQL5, ITGA3, EID1, SPAG9, ITPR1, UBE3A, DDX3X, HSP90AB1, TGFBR2, CDC25A, SMAD1, TAB1, IFIT3, CASP10, DGKE, ATP2B4, TLE1, DDB1, LYAR, HSPA1L, HSP90AA1, SLX1B, CBX3, EIF6, PARK7, MTDH, EDN1, LMNA, HMGCR, MAPKAPK5, HDAC1, CCNA2, EIF2AK2, RUVBL2, TOX4, AR, RIPK3, TLR4, VAV1, SPECC1L, TRRAP, PRKCI, HSPA8, PRKCB, TBL2, APH1B, SPART, PIAS2, QKI, FBL, RHOA, SAE1, MAP3K14, SH3GL3, RCOR3, UBE2E2, ITGAX, MAPK10
Column: 12859_2014_432_MOESM6_ESM.pdf-7-SMG1

Genes (65): ANK2, ERCC1, XPO5, BECN1, MCC, RPA1, CSTF3, MAP3K1, NUCB2, TGFBR1, BAG6, FBXO7, EIF4G2, TGFBR2, KIF18A, HLA-C, PAK2, EDNRA, NCK1, PSEN1, DLG4, DHX9, SFN, PIK3R2, SPTAN1, TGFB1, SAFB, HIF1A, NFKB2, HPRT1, HRAS, RPA2, EXOC7, BAZ1B, RAB11FIP5, CSNK2B, CTSS, EDNRB, NUP153, PNMA1, MAPK9, ATM, DCP1B, PRKCZ, ITGB5, CANX, CDC20, PRKN, A2M, RECQL5, GSR, NFKBIA, HMGA1, NR5A1, GNAI3, WIPI2, CKS2, NR3C1, DEPDC7, DDX1, EGR2, EZR, NUP88, ESR2, ARHGAP19
Column: 12859_2014_432_MOESM6_ESM.pdf-7-HSPD1

Genes (65): CD46, G6PD, HELLS, RPN2, SH3GLB1, RLN3, BNIP3L, CCKBR, CPSF6, DDX42, WIPI2, EIF2AK2, PTPA, TRIO, SAE1, F2RL2, CCNE1, MVP, EGR1, ALB, LAMB2, DEPDC7, SORT1, ZNF473, ERBB2, ADORA3, GAPVD1, PGM1, CREBBP, XPO5, PSAT1, NPY5R, VCAN, HERPUD1, CDH2, ATM, CRYAB, GNA13, RAD18, NUTF2, NPHP1, MAGEB2, BRD1, SPECC1L, HYOU1, CDK2, INTS6, MME, LAMC1, TRIOBP, MAP3K14, NR3C1, CDC34, SMAD3, RCOR3, ANK2, LLGL1, CDKN2C, ARHGEF1, SPAG9, USP11, NCAM1, NFRKB, AGTR1, SYCP1
Column: 12859_2014_432_MOESM6_ESM.pdf-7-SCAPER

Genes (64): PSMB4, CDC23, PSMB7, PCF11, SQSTM1, CDC26, PIAS1, TFDP1, FOS, CDKN2A, PSMD14, NINL, RAF1, TOP1, HSPD1, ANAPC1, PSMD9, SPTAN1, ORC3, PTPN11, MBD1, PSMC3, PSMB3, FBXO5, ANAPC5, LSM4, PSMB10, PRKCD, PSMD5, MME, LLGL1, PSMB2, GNA12, PSMC1, GNB1, ITGB1, FN1, TRIO, VCAN, HIF1A, MAPK9, HLA-E, TSC22D1, UBE2T, PLCG1, ANAPC4, AKAP9, SAE1, DCTN2, ARHGAP28, TNIK, WIPI2, SUMO3, COP1, PSMB5, TP73, SET, EFTUD2, PSME2, KIF11, PSMA2, KALRN, SMC4, MCM3
Column: 12859_2014_432_MOESM6_ESM.pdf-8-PSMA4

Genes (65): FANCI, ERBB3, SREBF2, HLA-A, JAG2, SIKE1, ACTB, ADA, NFATC2, SUPT5H, TAF9, BAX, CDK5, MNAT1, NCOA2, MLH1, FGFR1, PIK3R1, RAD23B, HSPA4, CCNA1, RPS27A, RRP1B, YWHAE, LAMB2, FKBP4, HTT, CCT2, CSE1L, MCM7, FOS, SMN2, ELAVL1, HLA-C, PSME3, MCF2, GRK4, RIPK2, SP1, ATM, PTPA, DIAPH3, UBB, HSPD1, CCT5, MOB4, UBA52, CNTN2, SUMO3, NHERF1, POU2F1, DHX30, IRF1, FANCA, NFKB2, SRRM2, ITGB1, H1-1, TBP, RACGAP1, NFKB1, TRAF3, RBL1, CCL27, ADORA3
Column: 12859_2014_432_MOESM6_ESM.pdf-8-CCNB1

Genes (64): ERBB2, CHD3, TNIK, KCTD13, KIF15, MED26, KRT18, BCL2, VAMP2, HDAC3, NAXE, GABARAPL2, ATR, TSC22D1, MYH10, NFYA, INSL3, SOX9, SYK, ANAPC11, ARHGEF1, HMGCS1, CASP1, EIF2AK2, SOD1, F10, UBE2E1, MAPK3, NEDD1, DYNLL2, KPNA1, NEDD8, MMEL1, RACK1, GRK4, MBD1, GABBR2, PYGL, TP53BP1, GNA12, DTNBP1, TRIO, ACTG1, PTK2, DNAJB6, SKP2, PTPN11, MOB4, CEP126, CDCA8, CDC27, GFAP, TNFRSF1B, CCNB2, CNOT7, UBE2U, CDC34, KALRN, TEX10, DHX30, CRYAB, FRS3, G6PD, GABBR1
Column: 12859_2014_432_MOESM6_ESM.pdf-8-MEF2C

Genes (65): USP2, PLK1, PPIB, SKIC8, NCAPD2, RFWD3, TBC1D15, EIF5, GABARAP, POLR3B, DHX9, STX7, SENP1, YEATS4, ZNF318, MAP3K3, MAPK10, SSX2IP, MRPS31, EGR2, ARFGEF1, LPAR4, BLMH, DYNLL2, UBE2D1, ADA, KHDRBS1, MPRIP, CETN3, HLA-B, ARHGAP19, RAC1, UBXN7, PTMA, MAP1LC3B, FLOT1, PLA2G4A, TTK, GABBR1, PAK2, MTNR1A, MAD2L2, ETFA, ITPRID2, GNAI2, CDC42, ACAT2, ATG9A, QKI, RANBP3, CD36, WDR62, ADAM17, RECQL, GINS1, TKT, CXCL10, FBXO7, SYK, DTL, PDGFD, AKAP8L, LRPAP1, DIAPH3, CCL27
Column: 12859_2014_432_MOESM6_ESM.pdf-8-SSR1

Genes (65): HLA-C, PSME4, RFWD3, SREBF2, ORC6, DNAJB6, CETN2, KIF15, CSNK1D, POU2F1, CKS2, MCM6, POLA1, SYK, NAE1, CCP110, GNG2, CXCR4, CEP70, RPS6KB2, ANAPC10, EIF2AK2, CD99, OFD1, KLK5, CHD1L, CSNK1A1, E2F4, TUBGCP4, LAMB2, CEP43, CDK5RAP2, PCM1, NCOA2, PAXIP1, MCM8, ARHGEF12, PLCB2, ORC5, ORC4, MPRIP, CIAO1, NSFL1C, CASP6, MAP3K7, ARHGEF1, UBE2D2, NEDD1, HIP1, MCM2, YY1AP1, JAK2, PIK3R3, ERBB2, ZBTB32, SH3GL3, FBXO7, CSTB, EIF4G1, ETFA, CNOT7, ERCC2, LONP1, KTN1, BDKRB2
Column: 12859_2014_432_MOESM6_ESM.pdf-9-POLE2

Genes (65): HGS, ACTG1, TTK, STAM2, S100A11, HLA-B, TP53BP1, PRKDC, PSEN1, DEPDC7, GADD45A, MDH1, TNC, CSNK2A2, SLC2A4, G6PD, TGM2, SPAG5, MED31, TAF10, PRKCE, AKT1, POT1, USP19, SAP18, UHRF2, RCC1, TP73, SAP130, MYBBP1A, CCT8, RXRA, ERBB4, STAT6, CYCS, PRKN, NPHP1, THAP11, MAP3K5, PPARG, PRPF40A, TARDBP, TRIM24, RPS6KA5, DNAJB11, BCL2L1, APEX1, RIPK1, RAD52, RFC4, KARS1, MAP3K8, TERF1, APC, CALM3, PEX5, GTF3C4, DSG1, IRAK1, PLAA, UBR2, BAG1, XIAP, NHERF2, NRIP1
Column: 12859_2014_432_MOESM6_ESM.pdf-9-HMGN1

Genes (65): DNMT3A, RUNX1, RANBP3, DLG1, PTEN, DNM1, SUGP1, MAPRE2, UCHL5, TANK, ITGB4, XIAP, MAPK8IP2, SLC1A5, CUL5, TNF, MAP3K7, PEX5, POLR3B, DRG1, PPP1CA, TNFRSF1A, TP73, RFWD3, MBP, MAP3K5, SHC1, MPRIP, USP7, UTS2, SMU1, MEPCE, PLAA, SKP1, MAD2L2, S100A6, PSEN2, EIF1B, PRKDC, CARS1, IRF1, CKAP5, BIRC5, AASDHPPT, LONP1, KNL1, CDK9, YY1AP1, UBE2D2, CPSF1, SNX17, TBP, GCDH, PRKG1, CSNK1A1, KIT, MAGEB2, BTRC, SGK1, TOPBP1, AP2A2, EIF4G1, SDHA, MAPK10, TUBA1A
Column: 12859_2014_432_MOESM6_ESM.pdf-9-PTPRC

Genes (64): PPM1G, MAP3K1, LSM4, DDX19B, TP53BP2, TXNRD1, KTN1, NMU, MLF2, GNG2, NFATC2, UBR2, PIWIL1, CHIC2, COL6A1, BTRC, AASS, MMP2, TRAF2, HNRNPU, SMC4, LMNB1, ZBTB32, APC, SATB2, AASDHPPT, JPH1, BDKRB2, GNAQ, MCHR1, MPHOSPH9, PNMA1, HMGCS1, CXCL9, APBB1, PLAA, ADORA2A, TRIP13, PTK2, FHL1, GNB1, GSTM3, GCDH, ANKIB1, WAPL, BDKRB1, LPAR1, GHRL, HSD17B4, HTR2A, RSBN1L, LONP1, TOR1AIP1, P2RY1, VRK3, FPR2, VEZT, NMUR1, KLK5, IL4R, PLCG1, GNA12, NMUR2, MCHR2
Column: 12859_2014_432_MOESM6_ESM.pdf-9-HMGCR

Genes (65): EIF2B3, RIPK2, LRIF1, SFN, SDHA, ITCH, LMNB1, MOB4, AGTR1, DYNC1I2, RFC1, PTMA, CCL5, JAG2, LPAR1, UBQLN4, ACLY, NMU, AMFR, TAF1, CEP57, TNF, TPX2, SOX9, ETS1, JAK1, MAPK3, OIP5, XIAP, PTAFR, PBK, TAF4, CKAP4, TRIP13, CEP63, PLCB1, FPR2, NMUR2, MVP, NUCLEOLIN, QKI, MAGED1, PSEN1, EEF1D, RACK1, NMUR1, CEP250, AKAP8L, DAZAP1, TAB1, UBE2S, DKC1, MAGEB2, MCHR1, CCNE2, MYH9, CDK16, HGS, MCHR2, TARDBP, TGFBR1, TANK, GTF2B, CSNK1E, TAP1
Column: 12859_2014_432_MOESM6_ESM.pdf-10-ATN1

Genes (65): SET, CATSPERT, RB1, CALD1, BRCA2, NFKBIE, PROK1, S100A6, MAP3K7, USP1, KRT18, CYP51A1, AP2M1, PSMA5, LAMC3, AMPH, UBA1, GMNN, CAV1, CDKN1A, NFKBIA, CHIC2, CTTN, AKT2, CD19, PSMD6, DYNC1H1, CD36, EIF5, RAC1, NFYA, CRK, LSM4, KHDRBS1, PLCG1, EIF4G2, AP2B1, NFKBIB, PAK2, CUL4A, PML, RPA3, TXN, ABCA1, NCOA1, TOP2A, BHLHE40, CASP6, CD4, ARHGAP19, NEK2, TRIO, WTAP, POGZ, HIP1, MCM5, TFAP2A, DNMT3A, AP2A2, PPP2R2D, RAD51, STK24, CYP17A1, SMN1, STRN4
Column: 12859_2014_432_MOESM6_ESM.pdf-10-TSC1

Genes (65): CXCL10, MAGED1, GRIN2B, HNRNPD, EXOSC8, HNRNPA1, AMOT, STOM, ACAT2, CENPN, GSN, TAP1, E2F1, FOSL2, PSMD2, OXSR1, ARHGEF12, TXN, PTMA, JAK2, HNRNPU, IL16, POGZ, BUB3, PAXIP1, SLX4, PLD2, USP45, TNC, TRPC1, NPY5R, TERF1, ITCH, NPM1, TARDBP, KTN1, AHSA1, EID1, CDK7, TAB2, NPW, GNAI2, RUVBL2, IQCN, PSMD4, MTNR1A, RNF216, CACNA1A, KARS1, VRK1, ITPR2, NUP35, RCOR3, GTF2F1, TFDP2, ITPR3, PSMD13, USP44, ATG9A, SAP130, ZBTB32, IFIT3, UBE2T, UBQLN4, LCK
Column: 12859_2014_432_MOESM6_ESM.pdf-10-ATP5A1

Genes (64): NGLY1, GNRHR, CHRM3, NPFFR2, GPR65, HTT, F2RL3, CCR10, GRPR, UTS2B, GPRC6A, NTSR2, AVPR1A, SCAF4, LAMP2, PTGFR, MYO18A, GNA11, PMCH, KLHL8, WDTC1, CALB2, TPP2, GNA14, SIK3, HRH1, DLG4, WDR35, PROKR1, GNRH1, RAB11FIP5, ANLN, GET4, DNAJB4, DERL2, NMBR, PLG, LTB4R2, SRRM2, NPFFR1, EXOC7, GPR4, STK11IP, GPR68, GHSR, PROKR2, OGG1, LPAR6, YWHAB, CHRM5, SIMC1, TRH, P2RY11, VPS37A, LPAR3, ADRA1A, GRP, NMB, IFIT3, F2R, PROK2, DCTN2, OPN4, NPSR1
Column: 12859_2014_432_MOESM6_ESM.pdf-10-UBE2S

Genes (64): POMC, TTI2, TRPC1, SEC61B, ARHGDIA, LAMC3, SFI1, CNTRL, SSNA1, TUBGCP2, ALB, LYN, NCOA6, PRIM2, DCTN3, TUBGCP3, TUBGCP5, BLM, SH3KBP1, EZH2, S100A6, NPSR1, TUBGCP6, SVIL, BDKRB1, PTTG1, SMN2, GET4, IRF1, TSNAX, CASP7, MGMT, HAUS2, TAP2, PMCH, PRKAR2B, ACTG1, TUBG2, POGZ, LPAR3, A2M, NEDD4, F2RL1, SDCCAG8, CUL4A, ATG5, RAG1, MAD2L2, C3, MCM10, HDAC6, KRT18, NFYA, FOXM1, CXCL10, TEX10, CEP72, ACTR1A, TRAF3, NCOA1, TK1, PNMA1, SHC1, CEP41
Column: 12859_2014_432_MOESM6_ESM.pdf-11-CBX1

Genes (65): PSAT1, NBN, PSMD8, INSR, INSIG2, MAPT, UBE2V1, IL2RG, SRF, EIF4G1, PYGL, MAPKAPK3, PLD1, ATR, HLA-C, SYK, NONO, MSH6, DEDD, KLK2, PSMD10, NR4A2, MAPRE1, STX5, ERBIN, TRPC6, PTPRK, EEA1, ERG, TPM1, SNCAIP, RPL18A, DNAJA2, STK11IP, PRKCH, NOTCH3, SATB2, NOTCH1, PSEN2, PAFAH1B1, NCOR2, HNF4A, NID1, PRKDC, UBE2A, PPIA, PTPRG, TUBG1, DUSP15, SOCS5, FANCC, INO80B, ITGA2, E2F1, SELE, FTL, FOXO1, KAT5, ANKS1A, ARHGAP28, DHX16, PPP3CA, STK3, RICTOR, EZR
Column: 12859_2014_432_MOESM6_ESM.pdf-11-DDX4

Genes (65): RPS20, WDR5, ZNRD2, ZWILCH, HNRNPR, CDC6, IFIT5, CALM3, ANKS1A, TOP1, MGMT, GAD1, GSTM3, PSMC5, CDK5, IDE, KLK2, RPS6KB2, EIF4E, SH3KBP1, HDAC6, MCM3, OIP5, APBA1, NFRKB, ETFA, MYBL2, ITPRID2, PLG, FANCA, MVP, KHDRBS1, EIPR1, CCT4, COL1A2, PPP1CC, CAMK2B, ARHGDIA, ACLY, MED12, LRIF1, CALB2, BCL3, ELAVL1, GNAS, TPX2, ANXA4, AP2M1, TAP2, PSMD12, FLOT2, RIPK2, SMC4, RPLP1, POLE, TK1, JAK3, SAE1, MMP2, SAP18, FES, SMURF2, ITGAX, RANBP9, DDX19B
Column: 12859_2014_432_MOESM6_ESM.pdf-11-TTI2

Genes (65): KLHDC3, CTSH, PRKCZ, MPHOSPH8, AARS1, SLC1A5, PCID2, CDC27, QRICH1, NEFL, SEPTIN7, IFIT5, VCP, OXSR1, MAPRE2, ZC3H18, P4HA1, AKR1B1, DAZ1, HSD17B10, EXOSC8, EIF4G3, MLF1, AP4S1, ANXA4, MAP1LC3A, BUD23, ATAD2, HEATR1, ASRGL1, RAG2, H2BC12, MKRN2, HMGN3, GTF3C4, IFT57, DHX16, SCAP, ADNP2, TBL2, IST1, RALGPS2, STOM, NSMAF, DCP1B, XPNPEP1, AMZ2, NCAPH, CBFB, CNOT10, RNF216, ZZEF1, PIM2, KCTD13, NPM1, RNFT1, SQSTM1, GLE1, PLEKHG4, C9orf78, RNH1, PPIA, RANBP2, COX7A2, NAXE
Column: 12859_2014_432_MOESM6_ESM.pdf-11-MKRN1

Genes (65): ITGB5, MAP3K5, PPP2R2D, CEP152, AP2B1, WDR5, UHRF2, CASP1, PTEN, OPRK1, KLC1, CPAP, AXIN1, CAV1, SNCG, RAD18, RHOG, P2RY1, S100A11, YES1, NFKBIB, PRKN, TGFBR2, LPAR4, RXRA, UBE2D3, MAPT, CEP164, IFIT3, PRKAA1, NEK6, ALMS1, VRK1, STK24, UNG, AGTR2, CEP135, IRS1, LAMC1, ADORA2A, NOTCH1, P2RY11, SLX1A, HRAS, TLR4, KHDRBS1, RCOR3, HTR2A, ACAT2, PPM1G, SNW1, RUNX1, STX7, PABPC1, MTDH, UTS2, RANBP3, CEP192, PRKCZ, PSEN2, SSRP1, PCBD1, POLR3B, STRN4, HSD17B4
Column: 12859_2014_432_MOESM6_ESM.pdf-12-CEP290

Genes (64): NCOA6, RBX1, PDPK1, BUB1B, SPI1, CASP7, SENP1, PTMA, ATP2B1, NUMA1, MEF2C, ADAM10, ATG9A, HBEGF, PDGFA, H2BC12, DERL1, CKS1B, AP1B1, CUX1, HLA-A, TSSK6, RPLP1, PRKACA, MYBL2, CDC45, PPP2R1A, CBX1, PIAS1, HLA-B, MBD1, PDGFB, EIF4B, EZH2, PSMB8, ACTL6A, PLK1, RPA2, CD9, CBLL1, ADAM17, APAF1, ANLN, DDX24, EIF2B3, DCP1B, ETS1, PRPF19, TICAM1, JAK2, MTA1, CDK2, MED12, EIF3J, PTK2, TANK, EIF3E, TOP1, EIF4E, ITGB3BP, FGFR4, RPA1, BAD, PLA2G4A
Column: 12859_2014_432_MOESM6_ESM.pdf-12-PRKCQ

Genes (65): S100A11, NHERF2, GRK5, NEDD4, APLP2, BLVRB, ADORA2A, L1CAM, DAZAP1, DDX3X, ORC1, HNRNPC, RETREG2, HSD17B4, HLA-C, SUMO3, NCOR2, ADAM10, TRADD, EIF4G3, IST1, ACE2, NCAPD2, GTF2B, SRSF1, EEF1D, AKAP8L, LMNB1, CLCN7, B4GALT1, GTF3C4, ITGB8, PRKCE, ISYNA1, TCF4, S100A13, PLSCR1, JAK1, ADAM17, SARS2, RIPK3, SNRNP70, STMN2, TES, TGFB2, CUL4A, B2M, TRAF1, C9orf78, STX1A, RAD18, EIF3J, FANCC, HBEGF, DKC1, CDKN2A, LUC7L2, PRKCI, SIMC1, HNRNPM, TPM2, CSTA, RXRA, RPL18A, TCF7L2
Column: 12859_2014_432_MOESM6_ESM.pdf-12-CSNK2A2

Genes (65): EIPR1, GSR, RSPH3, SMC6, HOMEZ, CENPA, TOMM34, HSDL2, UBN2, RIOK1, USP44, ABHD2, CCT6B, METTL13, RAB3GAP2, DAZ4, GLO1, TES, FRYL, B4GALT1, ALDH18A1, CFAP298, S100A13, AIFM2, ETFB, CARS1, CSNK1G1, ACOT7, SMS, RASA2, BCAT1, KIF14, CHMP5, ZBTB5, TTLL5, MEX3B, ITGB8, ISYNA1, GABBR2, PARP10, CRTAP, CEP350, ANKLE2, HNRNPLL, CDV3, MEF2C, GART, ZMYM1, CGRRF1, L1CAM, ZNF200, CCL5, NDUFAF3, DAZL, TSPY1, CYP51A1, MAP1S, ASB9, PRMT2IP, DR1, TUBA3D, FIGNL1, ZNF541, DALRD3, USP30
Column: 12859_2014_432_MOESM6_ESM.pdf-12-MORC4

Genes (65): RPL18A, NPW, RABEP1, PLA2G4A, F2RL2, GNAI2, PSIP1, GNAQ, PDXK, DTL, TRH, PROKR1, EIF4G2, EZR, NMBR, ATP2B4, TPD52L1, PPP2R2A, UBE2E3, RPLP1, GRK2, TTK, CDC7, PPP4C, SLX1B, RIPK1, RCC1, ZEB1, PRPF40A, GNAI3, BCL2, TRADD, ELAVL1, NRIP1, CUL2, SGK1, UTS2B, PRKAR1A, SLC1A5, DYNLL2, NUTF2, EIF6, PTPRE, PTPRC, SSTR3, COL6A1, CCT4, TGM2, ITPRID2, ROCK1, PROKR2, GHRL, TRAF1, NSMAF, BNIP3L, RRP12, CUL5, OPN4, RIBC2, SKIL, PYGL, DRD3, PRKCB, ZNF746, DUSP15
Column: 12859_2014_432_MOESM6_ESM.pdf-13-HJURP

Genes (34): PRDX1, BEX3, KLHL8, PTPN12, PSMA8, NAPA, S100A7, ERBB2, HLA-B, PTPRO, RAG2, HLA-F, TUBA4A, KRT8, HLA-G, STX7, TAF15, TTI2, SKI, NCAM1, DKC1, PRKCD, WDTC1, SNW1, MEF2A, VRK3, XRCC4, MITF, HLA-C, SENP3, KDM1A, CDKN1B, MCM4, RAE1
Column: 12859_2014_432_MOESM6_ESM.pdf-13-HLA-B

Genes (65): WNK1, DIAPH3, CHD1L, PRKDC, RRP12, ADA, CNOT10, BCL2L1, TAB1, IL3RA, RAG2, DBF4, AURKB, BCR, PSMD11, RIPK1, NINL, CSK, NUP210, CASP8AP2, FZR1, CAPZA3, SMS, GRIA1, NCOA1, AP2A1, HMOX2, PDGFD, NEFM, UBR2, SLX1A, PDPK1, TRIP6, BTBD2, MAST1, MDM4, PIAS1, RIBC2, FANCM, CRKL, ETS1, SRSF9, POU2F1, AMFR, GRK2, CCNH, COP1, POLA2, ITGA6, PAICS, HNRNPA2B1, NQO1, WTAP, MAD2L1, WDR62, TUBB2A, HSPA1L, MKRN1, CLTA, DKKL1, CDT1, HLA-A, PLCB2, ATXN3, CDC16
Column: 12859_2014_432_MOESM6_ESM.pdf-13-CXCL9

Genes (65): ATP6V1E2, CIBAR1, DCTN5, TSPYL5, WDR54, DHPS, TSPY3, KPNA5, ITGB1, YBX2, ARMC10, SV2A, SLC25A31, ZNF711, SPAG1, ALG2, MGMT, NANOG, LPIN2, ZBTB39, CLGN, ZFHX4, NUDT11, ALDH1A2, DCXR, PDXDC1, SPACA3, USP6, PHF7, SACK1F, ADAM10, NAA11, ZDHHC20, MIX23, LSS, DNHD1, GALK1, AGPAT5, ARL6, LZIC, UTP4, CTSV, TDRD7, CKAP2, KBTBD3, HSPA14, CRYZ, UBAP2, BLVRB, INTS7, SPA17, KPNA1, FDXR, PRPS2, ZNHIT2, G2E3, MBOAT7, ZP3, MTFR1, CLCN7, ARL6IP5, TUBD1, CD276, CAPZA3, BTN3A3
Column: 12859_2014_432_MOESM6_ESM.pdf-13-ODF2L

Paper: PMC4384327 (part 2 of 4)
